Gene lists read by software from the paper's tables and supplementary files (Rummagene). Names were converted to human gene symbols, whatever the organism studied; row order is not kept.

Genes (15): EIF4EBP1, EP300, FOXO1, G6PC1, GCK, GYS2, IGFBP1, IRS1, MKNK2, PCK1, PPARGC1A, PPP1R3B, PRKAA2, SIRT1, SOCS4
Column: NIHMS1800385-supplement-SourceData_ExtendedData_Fig1.xlsx-Fig_S1d-Unnamed_2

Paper: PMC9233030
